Paper: PMC6920394 (part 3 of 3)
Source: Rummagene, which extracts columns of genes from supplementary tables. Genes are given as human symbols even where the study used another organism, and not in the table's order.

Column: 41467_2019_13650_MOESM4_ESM.xlsx-SuppFig_7b_All_markers_PAX7neg-Unnamed_6
Caption: Supplementary Data 2
Genes (882): CUTA, ANXA5, COTL1, EMP1, POSTN, TMEM171, RPS2, POMP, ANP32B, MXRA8, COPB1, PGK1, EIF1AX, MRPL13, MFAP5, HMGB2, CDK6, TXNDC17, TGFBR2, ANKRD13A, PRSS23, PFDN2, RCN1, NHP2, ASAP2, BRI3, CBR1, TGFBI, ATP5ME, LAMA2, RWDD1, CLTC, CTSL, UAP1, ALDH1A1, GALNT7, FH, MRPL36, FOXC2, TCEAL4, MIF, SLC20A1, UCHL1, RAPSN, ALCAM, MRPS6, MYL12A, FAM114A1, NOL7, BUB3, HMGN3, CISD3, HSPE1, HEXB, CDH13, DCBLD2, NAA20, PRDX6, ACTC1, CAP2, RPS26, HAS2, TK1, NREP, PMP22, CISD1, RPS15, DBI, LBH, FLNA, CNIH4, PSMD1, STK17A, LRRC59, LAMP1, MRC2, EPB41L2, RPLP0, CRYAB, PABPC1, ZNF106, DNAJC15, RPL22L1, TCP1, SEC13, SUCLG1, PSMB6, GRSF1, MYF5, CD44, NUP37, SERPINF1, SERF2, MT-ND2, C1GALT1, RARRES2, RGS10, BCAP29, RER1, ATP5MC3, CTSB, NDUFAF8, MARCKS, C12orf75, APLP2, PLIN2, SPDL1, GALNT1, KIF1B, CD164, ATOH8, NANS, FHL1, SSR2, MYOG, AKAP12, CEBPD, NFIC, MYL12B, CTSD, FEZ2, RPL10, MYH3, ARHGAP18, SMAP2, HLA-C, CHCHD7, PPP1R15A, GSTM3, DAD1, ATP2B1, S100A11, HSPA8, INSIG1, COX7B, DUT, LAMB2, CLDN5, NDUFA6, TAGLN, CBX5, PURB, GADD45A, NQO1, CHCHD10, CCND2, COL1A1, TEAD1, HMGA2, CCN1, RPS5, DNPH1, OCIAD1, VPS29, SRP72, NPTX2, MRPS10, RPL19, SDHD, CRIM1, GGH, MT-CO1, RPL29, PRDX4, CCT5, CKB, HNRNPDL, SNRNP70, CAMK2N1, PXDN, MATR3, ELL2, RSL1D1, DLG1, FN1, BZW1, PPDPF, TNNI1, UBE2A, GPX4, LOX, TRAM2, PDLIM3, GPX1, ACTN4, TUBA1A, MDK, MCL1, MAT2A, RAN, COL1A2, YWHAG, ARPP21, RPL36, RPL35A, MRAS, PSMB3, CAVIN2, HOXB2, ELN, UQCRH, ADAMTS1, MRPL52, TAF9, CKS2, RPS13, EIF6, PSMB5, NPM1, TMEM160, HES1, MCTS1, ANAPC13, FOS, TPM1, RPS10, CHRNA1, COL6A3, ITGB5, PWP1, TTC3, ABL2, SNX6, CAPNS1, GDI2, CAV2, SMIM3, CAVIN3, RPL37, BTG2, USP22, PTGDS, MGLL, S100A4, KIF5B, USP53, BNIP3L, ZMAT3, SLC25A5, PTGR1, HMOX1, ZCRB1, H2AZ2, KANK2, GAS6, MPC2, RANBP1, PTTG1IP, GTF3C6, KDELR3, HAT1, ROMO1, BNIP3, CFH, PPIB, CCT3, SYNPO2, CTSC, TKT, TNNC1, TIMM17A, CALU, TRIM55, PPA1, CCNL2, BOD1L1, CALM3, TMOD3, WSB1, ANKRD1, IRS2, CALM1, ITGA10, MAP4, VCL, TPM2, SSR4, CALCOCO2, QKI, DEK, HNRNPM, LUC7L3, MME, PLP2, TUSC3, COPS9, CSRP1, NEXN, CALD1, DST, TCF4, LYPD6B, ENDOD1, GLS, AP2S1, MRPL51, DNAJB4, ZFAND6, KLF10, NR2F2, SH3BGRL3, UGDH, NUPR1, SERPINE1, CAVIN4, GNAI2, SELENOT, TSLIG3A, SSB, FBN1, LGALS3, RHOC, TXNL4A, LMO3, TOMM7, RASSF4, JAM3, PCMT1, SQOR, PHF20L1, YWHAH, UCHL3, SIRT2, SPART, MDH1, NDUFAF2, LARP6, PHLDA2, MPRIP, SMURF2, NCAM1, EIF5B, SPARC, PNN, GLTP, POLR2L, PRR13, SYAP1, ADAMTS5, NASP, CLIC1, COL5A1, COPS8, AKAP9, SFPQ, CST6, DDX21, GPC1, DYNLT1, PA2G4, FSTL1, CTNNB1, PHF19, COL12A1, CSTB, RBPJ, PSMA7, TIPARP, OST4, ATP5PB, RPS15A, CAPG, P4HB, GOLGA4, TALDO1, DRAP1, IQGAP1, BTG1, ANXA2, COL8A1, RPL22, CRLS1, PXN, CCBE1, THY1, RPL14, FERMT2, KLF6, RAC1, EIF1, POLE4, UQCRB, OXTR, CST3, DKK1, ATP5MK, PTX3, NDUFB10, SEC62, NDUFB4, CCN2, SBDS, TFPI, HSD17B12, ACTB, ACTA2, MT-CYB, NAP1L1, SLC38A1, RPS29, COL11A1, NNMT, GLRX, RAD21, LGALS1, ABRACL, GLRX3, NR2F1, CKAP4, RPS28, ATOX1, PHLDA1, MAP1A, EIF5A, S100A10, UQCRC1, FLNC, SNX3, ANKRD28, ARLN, RPF2, NDUFC1, FTH1, OLFML3, RPS25, ENAH, CKAP2, ARPC2, BEX1, BRIX1, FADS3, NTM, MRPS15, ITGA7, CAVIN1, SPCS1, DDIT4, C1R, OXSR1, FNDC5, RHOA, MT-ND3, PDCD10, RALA, TSPO, EEF1B2, IFI6, SNRPD2, MT2A, TCEAL3, GSN, ELK3, ARPC3, RTN2, TRAM1, TSC22D3, TRMT6, ZC3H13, H2AZ1, ABI3BP, COL3A1, UBB, WLS, TXNIP, HIF1A, ACADVL, TSLP, CCND1, SAT1, CCT4, AKR1C3, EIF4A2, PPIA, DAP, TSPAN5, PTMA, GNG11, CLEC14A, BSG, DUSP1, MT1E, NES, RPL27, HDAC2, ATP5MC1, GNAS, PDGFA, SRSF5, CTTN, PSAP, AXL, RPS7, CD82, IGF2, HMGB1, EIF3A, EIF3E, LAMP2, MYBPH, GAPDH, OGA, FKBP11, ANKRD11, MEF2C, PLIN3, DES, EIF2B2, SMS, TMSB4X, CD151, RPS21, UQCC2, REXO2, TMED2, SRP9, UTP11, SRSF9, RPL4, NDUFC2, S100A6, TXN, RPSA, AK5, TNNT2, MKKS, CYC1, RSU1, BCCIP, PPME1, BIRC2, SRPX, PEA15, LRRC75A, NID2, CAST, PLOD2, NUAK1, PLAUR, ERLEC1, YBX3, TCF25, TIMP3, RPN1, HLA-B, IFITM10, PAM, EEF1A1, UQCR11, STOML2, CDKN1C, SELENOH, MT-ND4, MSRB3, IGFBP3, PSMC1, KDELR2, RPS18, RPS4Y1, SERP1, RAD23B, PCBP2, ODC1, ERRFI1, STC1, ADARB1, SLC38A2, IFI27L2, FRMD6, MGST3, MRPL22, ARHGAP22, SNRPG, DEGS1, RPS27, CHD3, BIN1, SPCS3, LSP1, SGCA, VKORC1, LY6K, PPP1CB, IGFBP4, RDX, PRC1, SDHB, RPL6, CD81, TP53I3, TTN, HSPB3, SNU13, CCAR1, RAB13, EMP2, ARL6IP5, TFPI2, HHIP, CIRBP, PTGER4, YBX1, ANKRD10, SRGN, BASP1, SRM, SLIRP, TIMP1, GPM6B, S100A16, EIF3I, RAMP1, MYL11, RNF149, EBNA1BP2, AHNAK, LMAN1, MYO1C, FKBP2, PTTG1, MYL6B, SDCBP, MT1X, KTN1, B2M, LMO7, PON2, EEF1E1, TIMP2, GREM1, MAN2A1, ATP6V0E1, CCT6A, OGFRL1, SF3B2, LUM, COX7A2, TUBB6, H2AJ, MRPL41, S100A13, UBE2G2, SERPINE2, TNIP1, EGR1, CDKN3, OAT, HLA-E, FABP5, CITED2, CD59, HIGD1A, TMSB10, ENO3, H3-3B, ID2, METAP2, VCAN, RRAS, MRPL33, MT-ND4L, TAGLN2, RPL7, NMT2, LDHA, RPL21, LTBP2, ADIRF, GNPNAT1, FKBP1A, PARK7, DPP4, CHRNB1, MCFD2, OSTF1, ARPC1A, SQSTM1, FXR1, EIF2B3, CAV1, MEF2A, IL6ST, TPI1, RPL7A, MGST1, SELENOW, RPL34, KLF5, BCAT1, SSR3, MYH9, FBLN1, LAMTOR4, CDH15, GLUL, RPL26, VEGFC, FOXO3, IFITM3, AURKAIP1, AP3S1, THBS1, ADAM9, JPT1, IGFBP6, NRP1, TMA7, NIBAN2, CAPZA1, DAG1, KLHL41, ERCC1, PTS, IKBIP, SEC61B, BOLA3, ASPH, PSMD8, RPS4X, CYCS, LMNA, METTL5, RPS23, MYF6, ASB5, STC2, CTNNAL1, PSME1, NPR3, INHBA, APP, CDV3, ATP5F1E, HSPB1, NUCB2, ATP5F1B, ELOB, MZT2B, PLPP3, ZFP36L1, EFEMP2, ANTXR1, NOG, PCDH9, ADAM10, NICOL1, PRDX3, COPS6, ATP5PD, H4C3, ID3, LTBP1, COA6, CFLAR, CLTA, MACF1, NT5E, NOP10, SPON2, TMX4, COX8A, TPM3, ATP5IF1, VAMP5, HSPG2, MAP4K4, ITGBL1, DPH3, FHL2, MRPL15, MRPS18C, DCTN3, MYL6, C1QBP, HLA-A, IGF2BP3, FGD4, LRP1, NDUFB1, SOD1, HSPD1, CAP1, NDUFA13, FAM162A, FTL, SMARCC1, ID1, NDUFA1, SSBP1, RPS16, CDH2, ANKRD12, DCN, PLAT, PCM1, SERPINH1, EBPL, WASF2, WWTR1, RPS27A, GLIPR1, CDC123, IGFBP7, MFF, HNRNPR, ARHGAP29, MTDH, SPATS2L, LGALS3BP, RPL12, CFL2, GLIPR2, HTRA1, SRI, PALMD, NDUFB3, TOP1, MYO1B, MMP2, TUBB, YIF1A, ANXA1, KLHL5, CDKN1A, KCTD12, SRRM2, ESD, TM4SF1, RALBP1, IFITM2, MAP1LC3B, TNNT1, CNRIP1, TUBA1B, NDUFS5, VIM, OSTC, HES6, PDCD5, UACA, RPL18A, ARPC1B, ARPC5, CALM2, FGF5, SEMA3C, RPL32, GSTP1, CCDC80, LASP1, EZR, UGP2, MT-CO3, ITGA6, AREG, ARF4, AGPAT5, CD9, RPS8, SEC14L1, UBE2L3, GNG12, CYB5R1, ELOC, PGF, HMGA1, FKBP5, MAP2K1, MFGE8, MT-ND5, P4HA2, GSTO1, RPL41, WNT5A, CLDN11, ALPL, GRN, CTSA, SYTL2, APOBEC3C, ZFP36L2, CAPN2, HERC4

Column: 41467_2019_13650_MOESM8_ESM.xlsx-SuppFig2-Unnamed_15
Genes (12): PAX7, COL6A3, EGR1, TFPI2, MKI67, CLDN11, CLEC14A, MYF5, PAX3, ACTN1, NCAM1, MYOD1
